Paper: PMC13713020
Source: Rummagene, which extracts columns of genes from supplementary tables. Genes are given as human symbols even where the study used another organism, and not in the table's order.

Column: Table1.xlsx-Gene-Level_Membership-Gene_Symbol_as_Executed
Genes (287): FANCB CCN2 IFITM1 RAD51 XRCC1 HDAC9 IFIT5 OAS2 BRIP1 PDCD1 BTLA COL1A1 FANCC SETDB1 SUV39H2 ERAP1 POLQ CHEK1 IRF7 CD19 RFC1 MX2 CXCL10 CD163 TGFB1 HLA-DQA1 KIR3DL1 RBBP4 RIGI BARD1 KLRB1 HDAC11 KLRK1 CANX HDAC7 NT5E LAMP3 HELLS RNF2 IL4R RFWD3 OAS1 CD79A PALB2 FCGR3A HDAC1 ENTPD1 NEIL2 TGFB2 TNFRSF18 HDAC10 KAT2A TET1 CD8B FN1 HDAC6 HERC6 HLA-DRA GZMA SLX4 HDAC5 IFI27 CTLA4 PMS2 HAVCR2 IDO2 BRCA1 CDKN1A DCLRE1C RPA3 CD86 ARG1 TOX HLA-DRB3 ARID1B IFITM2 RPA1 CXCR3 CHEK2 CD47 NCR2 HDAC4 NEIL3 HLA-C MRC1 GZMK RBBP7 ARID1A JAK2 DDB2 HDAC3 XPC ERCC5 GZMH KAT6A IFI35 PARP1 TET2 IL2RA IL10 DNMT3B IFI44 NR4A1 BMI1 ISG20 NEIL1 DNMT3L XRCC6 THY1 TAP2 NHEJ1 RAD1 RAD51D VEGFA ATR BRCA2 FANCE IFITM3 HLA-DQB1 MBD4 NCAM1 MSH6 FANCG CALR FANCA NOS2 IL6 KAT2B HLA-A EOMES PDCD1LG2 IL1B CCL17 RAD52 PAXX PARP2 ISG15 VCAM1 POLL PMS1 MS4A1 HDAC8 TIGIT PRF1 ACTA2 STAT2 IFI6 PRKDC RAD9A LAG3 FEN1 IFIT2 RING1 PDGFRB RIF1 CCL21 MRE11 LIG4 POLB HLA-DRB1 RPA2 OASL ERCC4 IKZF2 FANCD2 STAT1 CXCR6 PBRM1 ERCC2 UHRF1 RSAD2 GZMB RAD51B CD8A TAP1 EZH2 APEX2 FANCM RAD50 TP53 COL1A2 IL12A XPA SMARCA4 DNMT1 POLM MLH3 KAT6B MAD2L2 BCL6 CCL19 CBX1 NCR3 ERAP2 MSH3 CD80 RAD51C CXCR5 FANCF SIRT1 H2AX HLA-DPB1 HUS1 SIRPA CCL22 HERC5 DDB1 SUV39H1 CBX5 IDO1 B2M SUZ12 NCR1 CD68 ARID2 CXCR4 OGG1 TNFRSF4 CXCL9 DNMT3A MX1 HLA-B SMARCB1 TAPBP IFI44L FANCL TET3 PDIA3 ADORA2A RAD54L ERCC3 ATM CD274 SMARCC2 TOPBP1 PDGFRA CXCL13 SMARCC1 XRCC4 RAD54B IRF9 HLA-DPA1 ATRIP KLRD1 CXCL11 KIR2DL1 HDAC2 IFIT3 KDM5C UNG EXO1 RBBP8 NBN SETDB2 MLH1 TGFB3 FOXP3 FANCI CMKLR1 XRCC5 APEX1 CBX3 LIG3 ERCC1 NLRC5 TNF TDG EHMT2 IFNG KIR2DL3 PCNA TBX21 CD74 CD79B EP300 FAP MSH2 EED IFIH1 OAS3 IFIT1 IL12B CREBBP MDM2 CIITA SIRT2 GNLY
